Source: Rummagene, which extracts columns of genes from supplementary tables. Genes are given as human symbols even where the study used another organism, and not in the table's order.

Genes (8): C3, C5, C7, C9, C2, C4A, C6, C12orf57
Column: fnins-18-1322623.nxml-Table_1-ID

Paper: PMC11582009
